Gene lists read by software from the paper's tables and supplementary files (Rummagene). Names were converted to human gene symbols, whatever the organism studied; row order is not kept.

Genes (992): A2M, AAK1, ABCE1, ACAA2, ACOT13, ACTA2, ACTG1, ACTN1, ADD3, ADPRM, ADRB2, ADRM1, AK5, ALKBH7, ALOX5AP, ALYREF, AMY2B, ANAPC11, ANKRA2, ANKRD12, ANKRD28, ANKRD37, ANKRD44, ANKRD49, ANP32B, ANTXR2, ANXA1, ANXA2, ANXA2R, ANXA4, ANXA5, AP2S1, AP3S1, APBB1, APEX1, APMAP, APOBEC3G, APOBEC3H, APOC1, APOE, ARF1, ARF6, ARGLU1, ARHGAP18, ARHGAP26, ARHGAP35, ARHGAP5, ARHGDIA, ARHGEF12, ARHGEF18, ARID1B, ARPC1B, ARPC2, ARPC3, ARPC5L, ASF1B, ASH1L, ASPM, ASXL2, ATG2B, ATG4A, ATP10D, ATP1B1, ATP2B4, ATP6V0B, ATP6V1D, ATP6V1G1, ATR, ATRX, AURKA, AURKB, AUTS2, BAD, BARD1, BATF, BAX, BCAS4, BCL11B, BCL7A, BCL7C, BIRC5, BLOC1S1, BLOC1S4, BLTP3B, BMS1, BNIP3, BRD4, BRIX1, BRK1, BSDC1, BSG, BTF3, BTG3, BUB3, BUD31, C12orf75, C1QA, C1QB, C1QBP, C1QC, C1orf162, C1orf56, C3AR1, CACYBP, CALM2, CALM3, CALR, CAPG, CAPNS1, CAPZA1, CARD16, CARHSP1, CASP1, CASP3, CASP4, CBFB, CBR4, CCDC12, CCDC66, CCL2, CCL20, CCL3, CCL4, CCNA2, CCNB2, CCND2, CCNH, CCR1, CCR10, CCR2, CCR5, CD2, CD3D, CD40LG, CD58, CD63, CD70, CD74, CD96, CDC123, CDC20, CDC25B, CDC42EP3, CDC42SE1, CDCA2, CDCA3, CDCA8, CDK1, CDKN2A, CDKN3, CEACAM1, CELF2, CENPE, CENPF, CENPM, CENPU, CENPW, CEP55, CEP85L, CEP95, CFAP20, CFAP36, CFAP97, CFL1, CHD3, CHMP3, CHMP5, CIB1, CIRBP, CISD3, CIT, CITED2, CKAP2, CKAP2L, CKS2, CLIC1, CLIC5, CLK1, CLMB, CLSPN, CLTB, CMC2, CNOT4, CNPPD1, CNST, CNTRL, COMMD3, COMMD6, COMMD7, COMMD8, COPE, CORO1B, COX17, COX4I1, COX5A, COX6A1, CPNE7, CRBN, CREBRF, CREM, CRIP2, CRLF3, CRY2, CSF1, CSF1R, CSF2, CSRNP1, CST7, CTDSP2, CTLA4, CTNNA1, CTSC, CTSL, CUL2, CUTA, CWF19L2, CXCR6, CYBA, CYC1, CYTH1, CYTH2, DAPK2, DBI, DCTN3, DCUN1D3, DDX28, DDX39B, DDX46, DENND1B, DENND6A, DERL1, DGKA, DHRS3, DHRS7, DIS3, DNAJA1, DNAJA4, DNAJC2, DNMT3A, DPEP2, DRAP1, DRC2, DTHD1, DUSP1, DUSP5, DUSP6, DYNLL1, E2F3, EAPP, EBP, EEA1, EEF1A1, EEF1B2, EEF1D, EEF2, EEIG2, EFHD2, EGR1, EGR2, EGR3, EIF2S3, EIF3A, EIF3E, EIF3F, EIF3G, EIF3H, EIF3K, EIF3M, EIF4A2, EIF4A3, EIF4B, EIF4EBP1, EIF4G3, ELL, EMC7, ENY2, EOMES, EPAS1, EPB41, EPHX2, EPSTI1, ERCC6L2, ESCO2, ESF1, ETFA, ETS1, ETV3, EXOSC6, EXOSC9, EZH2, F2R, FAM111B, FAM13A, FAN1, FANCA, FASLG, FAU, FBL, FBXO32, FBXO5, FBXO6, FBXO9, FBXW5, FCGRT, FCN1, FGD3, FHIT, FKBP1A, FNBP4, FOS, FOSB, FOXP1, FOXP3, FRA10AC1, FRMD4B, FTH1, FTL, FUCA2, FURIN, G3BP1, G3BP2, GADD45B, GALM, GBP1, GBP5, GCC2, GCHFR, GCNT4, GFUS, GGNBP2, GIMAP7, GINS2, GIPC1, GLA, GLCCI1, GLUL, GMNN, GNAI2, GNAS, GNB2, GNG12, GPR108, GPR137B, GPR155, GPSM3, GSK3A, GSTO1, GTSE1, GUK1, GYG1, GZMB, GZMH, GZMK, HAUS5, HAVCR2, HCST, HDGF, HERPUD1, HEXIM1, HIGD1A, HINT1, HIP1, HIVEP2, HJURP, HLA-DMB, HLA-DPB1, HMGB2, HMMR, HNRNPA2B1, HNRNPK, HNRNPLL, HNRNPU, HOOK3, HSPA1A, HSPA1B, HSPA6, HSPH1, HTRA1, HYCC1, ICA1L, ICAM2, IDI1, IDS, IER5L, IFI27, IFI27L2, IFI35, IFI44, IFIT1, IFIT2, IFIT3, IFNG, IFNGR1, IFRD2, IFT25, IGFBP2, IKBIP, IL10, IL11RA, IL18R1, IL18RAP, IL2, IL2RG, IL32, IL6ST, ILF3, IMPDH2, INPP1, INPP4B, IQGAP1, IRF3, IRF4, ISG15, ITGA1, ITGAE, ITM2A, ITPKB, IZUMO4, JMJD6, JUN, JUNB, JUND, KAT2A, KAT2B, KAT6B, KAT8, KCNC4, KCTD17, KIAA0586, KIAA1671, KICS2, KIF11, KIF14, KIF21A, KIF23, KIF5B, KIFC1, KLF2, KLF6, KLHDC2, KLHL36, KLHL8, KNOP1, KRAS, LAG3, LAMP2, LAMTOR2, LAP3, LAPTM5, LARP1, LAT2, LAYN, LCP1, LDHB, LDLRAD4, LEF1, LGALS1, LIMA1, LIMD2, LIMS2, LPAR6, LPXN, LRRN3, LSP1, LTA4H, LTBP3, LUC7L3, LY6E, LYRM7, LYZ, MAD2L2, MAL, MALSU1, MALT1, MAP1LC3B, MAP3K8, MAP4K4, MAPK1, MAPKAPK2, MATK, MECP2, MED10, MGAT2, MGAT4A, MICAL2, MIDN, MIEN1, MKI67, MKNK1, MLH3, MON2, MPHOSPH8, MPRIP, MPZL1, MPZL3, MRPL13, MRPL22, MRPL28, MRPL51, MT-CO2, MT-CO3, MT-ND1, MT-ND2, MT-ND3, MT-ND4, MT-ND5, MT2A, MTERF4, MTHFD2, MXD4, MXI1, MYADM, MYC, MYCBP2, MYL12B, MYL6, MYO9B, N4BP2L2, NAA25, NAA50, NABP1, NABP2, NACA, NAE1, NAP1L1, NASP, NBR1, NDFIP2, NDUFA6, NDUFB2, NDUFB3, NDUFB9, NDUFC2, NEDD9, NEK7, NELFA, NEMF, NFATC2, NFE2L3, NFKBIE, NICOL1, NOC2L, NOP10, NOP14, NOSIP, NPM1, NR4A2, NSA2, NUCB2, NUDCD3, NUDT1, NUF2, OAS1, OAS3, OAZ1, OCIAD2, ORMDL2, OSTF1, OXLD1, OXR1, P2RX5, PADI4, PARP14, PCBP2, PCMTD2, PCNA, PCSK7, PDCD1, PDCD4, PDCL3, PDIA6, PDZD11, PECAM1, PER2, PET117, PEX39, PFDN2, PFDN5, PFN1, PGAM1, PHF11, PHF2, PHLDA1, PHLDA3, PHPT1, PHTF1, PI4K2B, PIAS4, PIK3CG, PIK3IP1, PIP4K2A, PITPNC1, PLAC8, PLAT, PLEKHA1, PLEKHA5, PLEKHO1, PLSCR1, PMVK, PNISR, PNRC1, POLR2G, POLR2J, POLR2K, POLR2L, POMP, PON2, POU6F1, PPIB, PPIG, PPP1CA, PPP1R10, PPP1R14B, PPP1R2, PPP2R2B, PPP6R2, PPWD1, PRDX3, PRELID1, PREX1, PRF1, PRKCA, PRMT2, PRR11, PRR5L, PRRC2C, PSIP1, PSMA4, PSMA5, PSMA7, PSMB2, PSMB3, PSMB6, PSMB9, PSMC2, PSMC3, PSMD14, PSMD8, PSMD9, PSME2, PSTPIP1, PTGDR, PTGER4, PTPRN2, PTTG1, PXN, QPCT, QTMAN, R3HDM2, RAB10, RAB11A, RAB1B, RAB27A, RAB33A, RAB8A, RABAC1, RABEP2, RABGAP1L, RABGGTB, RABIF, RALY, RANBP1, RAPGEF6, RASA3, RASAL3, RASD1, RASGEF1B, RASGRP2, RBBP8, RBCK1, RBL2, RBM12B, RBM26, RBPJ, RCAN3, RCBTB2, REEP5, REM2, REPIN1, REXO4, RGL4, RGS1, RGS2, RGS9, RHBDD2, RHOF, RIC3, RIN3, RNASEH1, RNASEH2B, RNASET2, RND1, RNF114, RNF122, RNF126, RNF167, RNF187, RNF19A, RNF216, ROGDI, ROMO1, RPAP3, RPF1, RPL10, RPL10A, RPL11, RPL12, RPL13, RPL13A, RPL14, RPL15, RPL18, RPL18A, RPL19, RPL21, RPL22, RPL23, RPL23A, RPL24, RPL26, RPL27, RPL27A, RPL29, RPL3, RPL30, RPL31, RPL32, RPL34, RPL35, RPL35A, RPL36, RPL37, RPL37A, RPL38, RPL39L, RPL4, RPL41, RPL5, RPL7, RPL8, RPL9, RPLP0, RPLP2, RPN2, RPRD1A, RPS11, RPS12, RPS13, RPS14, RPS15, RPS15A, RPS16, RPS17, RPS18, RPS2, RPS20, RPS21, RPS23, RPS24, RPS25, RPS27, RPS27A, RPS28, RPS3, RPS3A, RPS4X, RPS5, RPS6, RPS7, RPS8, RPS9, RPSA, RPUSD2, RRM2, RRP15, RSL1D1, RSL24D1, RTCA, RUNX3, RUVBL2, S100A11, S1PR1, S1PR2, SACM1L, SAMSN1, SBNO1, SCAPER, SCD, SCP2, SDC4, SDCBP, SDF4, SEC62, SELL, SEMA4A, SERINC5, SERPINH1, SF1, SFSWAP, SFT2D1, SH3BGRL3, SH3YL1, SHPRH, SIT1, SKA2, SKIL, SLAMF1, SLAMF7, SLBP, SLC16A1, SLC27A5, SLC35B1, SLC35F2, SLC35G1, SLC38A2, SLC3A2, SLC40A1, SMARCC1, SMC4, SMURF2, SNPH, SNRPB, SNTB2, SNX10, SNX30, SNX5, SP140, SPATS2L, SPCS3, SPG7, SPINT2, SPOCK2, SPP1, SPPL2A, SPTLC2, SREK1, SRGAP3, SRSF1, SRSF10, SRSF11, SRSF3, SRSF5, SRSF7, SRSF9, SSBP2, SSBP3, SSBP4, ST13, ST6GALNAC1, STAT4, STAT5B, STIP1, STK17A, STMN1, STMN3, STOM, SUB1, SULT1A1, SULT1B1, SUMO1, SUN2, SUPT20H, SVIL, SVIP, SYF2, SYNGR3, SYTL2, TAF12, TANK, TBCA, TBCB, TCEA3, TCF4, TCF7, TECPR1, TESPA1, TFAM, TFPT, TIAM1, TIGIT, TLE2, TLE3, TMBIM6, TMC8, TMCO1, TMEM120B, TMEM123, TMEM168, TMEM179B, TMEM192, TMEM200A, TMEM258, TMEM50A, TMEM59, TMIGD2, TMSB4X, TMX1, TNFRSF9, TNFSF12, TNFSF13B, TNFSF14, TNFSF9, TNIP3, TNRC6B, TOB2, TOLLIP, TOMM7, TOX, TP53I11, TPM4, TPP2, TPRG1, TPT1, TPX2, TRAF3IP3, TRAF5, TREM2, TRMT1, TRNT1, TROAP, TRPS1, TSPAN5, TSR2, TTC14, TTC3, TXN, TYMS, U2SURP, UBA52, UBB, UBC, UBE2A, UBE2C, UBE2G2, UBE2L6, UBE2M, UBE2N, UBE2T, UBL5, UBXN1, UEVLD, UFL1, USP24, USP46, UXT, VAMP2, VAMP8, VDAC3, VIPR1, VMP1, VPS26A, WAC, WDR7, WNT7A, WRN, WWP1, XCL1, XCL2, XPA, XPC, XPO6, YIF1B, YIPF4, YPEL5, YTHDC2, YWHAH, YWHAQ, YWHAZ, ZBTB25, ZBTB7B, ZC3H14, ZC3H6, ZFP14, ZFP62, ZMAT1, ZNF267, ZNF302, ZNF331, ZNF33A, ZNF354B, ZNF430, ZNF493, ZNF516, ZNF518B, ZNF581, ZNF736, ZNF75A, ZNF90, ZNRF1, ZRANB2, ZSCAN9, ZYX
Column: pnas.2206208119.sd01.xlsx-CD4_993_genes-Dataset_S1_-_CD4_overlap_T_vs_B_TUM_and_BrainTime

Genes (375): A2M, ACTG1, ACTN1, ACTN4, ADAM19, ADD3, ADPRM, ANTXR2, AP2B1, APEX1, APOBEC3F, APOBEC3H, APOC1, APOE, ARHGAP11A, ARHGAP18, ARHGAP35, ARL14EP, ARL4D, ASB2, ASF1B, ASPM, ASXL2, ATF3, ATP1B1, AURKA, AURKB, BACH2, BARD1, BCL2L1, BEX4, BIRC5, BMF, BRD2, BRIX1, C1QA, C1QB, C1QBP, C1QC, C1orf162, C3AR1, CA6, CAMK1, CAPG, CAPZA1, CCL3, CCL3L3, CCL4, CCNA2, CCNB2, CCNE2, CCR1, CCR5, CCR7, CCRL2, CD38, CD70, CD79A, CD81, CDC45, CDCA3, CDCA5, CDCA8, CDK1, CDKN2A, CDKN2D, CDKN3, CDT1, CELA1, CENPE, CENPF, CENPU, CEP55, CHST11, CKAP2L, CKAP4, CKS2, CLEC11A, CLIC5, CLMB, CLSPN, CLSTN3, CNOT7, COTL1, COX4I1, CPNE7, CRACR2B, CRBN, CSF1, CSTF2, CTLA4, CTSD, CTSL, CTSO, CXCR6, CYSTM1, CYTH1, DAPK2, DDAH2, DDX60, DENND1B, DEPDC1B, DGKA, DNAJA1, DNAJB1, DNAJC1, DPEP2, DUSP1, DUSP10, DUSP4, DUSP5, DUSP6, E2F1, EAPP, EGR1, EGR2, EIF2S3, EIF3M, EPAS1, EPB41, EPHX2, EPSTI1, ETS2, EZH2, F2R, FAM117B, FHOD1, FMNL3, FOS, FOSB, FOXP1, FRMD4B, FTL, GALNT6, GCNT1, GGNBP2, GINS2, GLUL, GOLIM4, GPR137B, GPR68, GRAMD4, GTSE1, GYG1, HAVCR2, HIP1, HJURP, HLA-DMB, HLA-DRA, HLA-DRB1, HMGB3, HNRNPLL, HRH2, HSPA1A, HSPA1B, HSPA6, ICA1L, IDS, IER5L, IFI27, IFI44, IFI44L, IFI6, IFIT3, IFNG, IFNGR2, IGF1R, IGFBP2, IL10, IL1R2, IRF4, IRF7, ITGA1, ITGA6, ITGAE, ITM2C, IVNS1ABP, JAG2, JKAMP, JMJD6, JUND, KCNQ1, KDSR, KIAA1671, KIF11, KIF14, KIF15, KIF23, KIF4A, KIFC1, KLF3, KLF6, KLF7, KRT72, LAG3, LAMP3, LDHB, LDLRAD4, LDLRAP1, LEF1, LGALS3, LGALS9, LIMD2, LRRC2, LRRN3, LTB, MAL, MAP4, MCL1, MED23, MELK, MGAT4A, MKI67, MT-ND3, MT2A, MTHFD2, MTRF1, MXRA8, MYADM, MYC, MZB1, NAA16, NABP1, NBEAL2, NCF4, NDFIP1, NEDD9, NELL2, NEU1, NFATC2, NGDN, NLRP1, NOG, NOSIP, NPM2, NR4A2, NRM, NUDT14, OAS1, OAS3, OASL, OTUB2, PADI4, PAQR4, PASK, PBK, PDCD1, PDE4DIP, PDK1, PET117, PHLDA1, PHLDA3, PIK3IP1, PKMYT1, PLAC8, PLEKHG2, PLEKHN1, PLK1, PMAIP1, PNISR, POU3F1, PPDPF, PPP1R15A, PRDX2, PRDX3, PRMT2, PRR11, PTGER4, PTMS, PTPRJ, PTPRN2, PTTG1, PXN, QSOX1, QTGAL, RAD51, RASD1, RASGEF1B, RASGRP2, RBBP8, RBCK1, RGS1, RGS2, RGS9, RHOC, RIC3, RNF122, RNPC3, RPL18A, RPL7A, RPLP2, RPS10, RRM2, RSAD2, RSL1D1, S100B, S1PR1, SAC3D1, SAMD9L, SAPCD2, SARDH, SATB1, SELL, SERINC5, SERPINH1, SLC1A5, SLC25A24, SLC27A2, SLC44A2, SMARCE1, SMC4, SMPD3, SNED1, SNN, SNTB2, SP140, SPATS2L, SPINT2, SPP1, SRGN, SYNGR3, TBC1D10B, TBCD, TCEA3, TCF7, TCP11L2, TESC, THEM4, TK1, TMBIM6, TMEM123, TMEM200A, TMEM220, TMEM243, TMIGD2, TNF, TNFRSF1B, TNFRSF25, TNFRSF9, TNFSF10, TNFSF14, TNFSF9, TOB2, TOP2A, TOX, TPX2, TRABD2A, TREM2, TRIP13, TSPAN32, TSR2, TTC3, TUBA1C, TUBB, TXK, TYMP, TYMS, UBC, UBE2E2, UBE2S, UCK2, VIM, VIPR1, WDR43, WIPF2, WWOX, XCL1, YWHAQ, ZBED11, ZFYVE28, ZNF101, ZNF22, ZNF516, ZNRF1, ZNRF2
Column: pnas.2206208119.sd01.xlsx-CD8_375_genes-Dataset_S1_-_CD8_overlap_T_vs_B_TUM_and_BrainTime

Paper: PMC9407554
